Gene lists read by software from the paper's tables and supplementary files (Rummagene). Names were converted to human gene symbols, whatever the organism studied; row order is not kept.

Genes (726): ABAT, ABCA2, ABCA7, ABCC1, ABCC3, ABCC4, ABCC5, ABCG1, ABCG2, ACACB, ACP2, ACP3, ACP5, ACTN4, ADA, ADA2, ADAM12, ADAM28, ADAMTS1, ADAMTS17, ADAMTSL4, ADGRE2, ADGRE3, ADGRG1, ADHFE1, ADK, ADORA1, ADRB1, AGA, AKR1B1, AKR1C1, AKR1C2, AKT1, ALCAM, ALDH1A1, ALDH1B1, ALDH3B1, ALDH5A1, ALDH7A1, ALDH9A1, ALOX15B, ALOX5, ALOX5AP, ANG, ANGPT1, ANGPTL6, ANKK1, ANPEP, ANXA1, AOAH, APEX1, APH1B, APOBEC3G, ARSA, ARSG, ASGR1, ATP1A4, ATP1B1, ATP7B, ATRAID, ATRN, AXIN2, B4GALT1, BACE1, BCAT1, BLK, BLM, BMP1, BMP6, BMP8A, BPHL, BPI, BRPF3, BSG, BST1, BTN3A1, BTN3A3, C1QC, C1QTNF6, C4A, C4BPA, CA2, CACNA1E, CACNB3, CALM2, CAMK1, CAMK1D, CAMK2D, CAMKK2, CASP1, CASP2, CASP3, CASP7, CASP8, CAT, CBLIF, CBLN3, CBR1, CBR3, CCDC3, CCND2, CCR1, CCR4, CCR8, CD151, CD164, CD177, CD209, CD226, CD300A, CD300C, CD300E, CD300LB, CD300LD, CD300LF, CD302, CD320, CD33, CD36, CD4, CD40, CD44, CD47, CD48, CD5, CD52, CD55, CD6, CD63, CD82, CD84, CD86, CD9, CD96, CDA, CDC25B, CDC7, CDH1, CDH13, CDH2, CDK10, CDK11B, CDK5R1, CDK9, CELA1, CES1, CETP, CFD, CHI3L1, CHI3L2, CHST11, CHST13, CHSY1, CILK1, CISD1, CLCN1, CLEC10A, CLK4, CLSTN1, CMKLR1, CNGA1, CNR1, COL18A1, COL23A1, COL4A1, COL6A1, COL6A2, COL9A3, COQ8A, CPA5, CPAMD8, CPQ, CPT1B, CPXM1, CR1, CREG1, CRIM1, CRISPLD2, CSF1R, CSF2RB, CSK, CSNK1D, CSNK1E, CST7, CTSB, CTSC, CTSD, CTSG, CTSH, CTSW, CX3CR1, CXCL1, CXCL16, CXCL5, CYP21A2, CYP24A1, CYP26B1, CYP27A1, CYP2E1, CYP2S1, CYP2U1, CYP4F12, CYP4F22, CYP4F3, CYP4V2, CYTL1, DAGLB, DAPK1, DAPK3, DBH, DCK, DCPS, DDR1, DEFA3, DHFR, DHRS1, DHRS12, DHRS3, DHRS4, DKK3, DPYD, DRAXIN, DSTYK, DUSP3, DYRK4, ECE1, ECRG4, EGLN2, EGLN3, EIF2AK2, ENC1, ENG, ENGASE, ENPP2, ENTPD1, ENTPD6, EPAS1, EPDR1, EPHA1, EPHA4, EPHB1, EPHB3, EPHX2, ERBIN, ERN1, ERO1A, EXTL2, F13A1, F2RL1, F5, FAAH, FAM20C, FAM3B, FARS2, FAS, FBLN5, FBLN7, FBN2, FBP1, FCAR, FCER1A, FCER2, FCGR2B, FCGR3A, FCGR3B, FCN1, FCRL5, FDFT1, FER, FES, FGFR1, FGFR2, FKBP15, FKBP1A, FLT4, FMO4, FNTB, FOLR2, FOLR3, FPR1, FPR2, FPR3, FUCA1, FXYD2, GAA, GABBR1, GALC, GALNS, GANC, GAS6, GBA2, GCLC, GGH, GLB1, GNAS, GNLY, GPM6A, GPNMB, GPR162, GPR19, GPR35, GPR42, GPR55, GPX3, GPX4, GPX7, GRIK4, GRK3, GRK5, GRM2, GSTM1, GSTM2, GSTM3, GSTM5, GYPC, GZMA, GZMK, GZMM, H6PD, HAPLN3, HDAC4, HKDC1, HLA-C, HLA-DOB, HLA-DPA1, HLA-DPB1, HLA-DQA2, HLCS, HNMT, HP, HPD, HPGD, HRAS, HS3ST1, HSD17B11, HSD17B14, HTRA1, IARS1, ICMT, ICOS, IDO1, IFITM1, IFNAR2, IFNGR2, IGFBP7, IGSF11, IL10RA, IL10RB, IL11RA, IL12RB2, IL15RA, IL16, IL17RA, IL17RB, IL18R1, IL18RAP, IL1R1, IL21R, IL40, IMPA1, IMPA2, INSL3, INSR, IRAK3, ITGA1, ITGA2, ITGA4, ITGAD, ITGAX, ITGB2, ITIH2, ITLN1, ITPR1, ITPR2, ITPR3, IVNS1ABP, JAML, KAT2B, KBTBD11, KCNB1, KCNH2, KCNJ15, KCNJ2, KCNK17, KCNMA1, KCNN4, KCNQ5, KDM1B, KDM4C, KIR2DL3, KIR2DS4, KISS1R, KL, KLHL29, KLHL30, KLHL5, KLHL6, KLHL8, KLKB1, KLRC2, KLRD1, KMO, KSR1, KYNU, LAIR1, LAMB3, LEPR, LGALS3BP, LGALS8, LGALS9, LGR6, LIG1, LILRA1, LILRA2, LILRA4, LILRA5, LILRA6, LILRB1, LILRB2, LILRB4, LILRB5, LIMK1, LINGO2, LIPA, LIPC, LIPN, LPAR1, LPAR2, LRRK1, LRRK2, LRRN1, LRRN3, LSS, LTA4H, LTBP2, LTBP3, LTBR, LY86, LYZ, MADCAM1, MAN2B1, MANF, MAP3K11, MAP3K2, MAP3K6, MAP3K8, MAPK14, MAPK9, MAPKAPK5, MARK2, MARK3, MATK, MBTPS1, MC1R, MCOLN2, MERTK, METAP2, MFNG, MGLL, MGMT, MGST2, MGST3, MINK1, MKNK2, MME, MPZL3, MR1, MSLN, MSR1, MTAP, MUC16, MUC4, MVD, MYLK4, MYO3B, NAAA, NCAM1, NCEH1, NCOA3, NCOR2, NCR1, NCSTN, NECTIN2, NECTIN3, NEK6, NFKBIA, NKTR, NLGN2, NLRP3, NOTCH2, NPC1, NQO2, NR1H3, NR2C2, NR2F6, NRG1, NT5E, NTSR1, NUCB1, NUP62, OAS1, OLFM4, OLFML2B, OPN1SW, OPRL1, ORM1, ORM2, OVGP1, OXTR, P2RX1, P2RX4, P2RX7, P2RY12, P2RY13, PAM, PAOX, PASK, PCSK5, PCSK6, PCYOX1L, PDCD1, PDE2A, PDE4A, PDE9A, PDGFD, PDIA6, PF4V1, PGGT1B, PHOSPHO1, PI16, PIK3C2A, PIK3IP1, PIK3R1, PIM1, PIM3, PKD2, PKD2L1, PKN1, PLA2G7, PLBD1, PLCG2, PLD1, PLEK, PLIN2, PLTP, PLXNC1, PNP, PODN, POGLUT1, PON2, POR, PPARD, PPARG, PPIE, PPIF, PPIL3, PPOX, PPP3CA, PPT1, PRKAB1, PRKCA, PRKCB, PRKCE, PRKCQ, PRKD2, PRKD3, PRKG1, PRNP, PROK2, PRR4, PRRT3, PSEN1, PSMG3, PTGER4, PTGES, PTGFR, PTK2B, PTPN12, PTPN7, PXDN, QDPR, QSOX1, RAMP1, RASGRP3, RECQL, RETN, RGS12, RIPK1, RIPK4, RLN1, RNASE1, RNASE2, RNASE3, RNASE6, RNASET2, RNPEP, RORA, RPN1, RPS6KA2, RPS6KA4, RPS6KA5, RPS6KB2, RSPO4, RYK, RYR1, S100A12, S1PR4, S1PR5, SBK1, SCARB1, SCD5, SCGB3A1, SCGB3A2, SCP2, SELL, SELP, SLC18A1, SLC1A7, SLC22A1, SLC22A15, SLC22A16, SLC22A17, SLC22A4, SLC22A5, SLC24A1, SLC27A1, SLC29A3, SLC5A11, SLC6A12, SLC6A13, SLC9A3, SLCO3A1, SMAD3, SMPD2, SNAP29, SNCA, SOAT1, SPHK1, SPINK2, SPINT2, SPP1, SRD5A3, SRPK1, SSR1, ST14, ST3GAL1, ST3GAL2, ST6GAL1, STAT6, STK10, STK11, STK17B, STK32C, STK33, STK39, SULT1A1, SUMF1, SYK, TAFA1, TAPBPL, TBXAS1, TCN1, TEK, TFF3, TFRC, TG, TGFB3, TGFBI, TGM3, THBS1, THBS2, THBS3, THNSL2, TIMP2, TKT, TLK1, TM2D1, TM4SF1, TMED9, TMEM123, TNFRSF10B, TNFRSF10D, TNFRSF13C, TNFRSF4, TNFRSF9, TNFSF13B, TNFSF4, TNFSF8, TNIK, TPCN2, TPMT, TPP1, TPSAB1, TRAP1, TREM1, TRIB3, TRPC3, TRPM2, TRPM4, TRPM6, TSPEAR, TUBA1C, TUBB, TUBB2A, TUBB6, TUFT1, TXNRD2, TYMP, UGGT1, ULK4, UTS2, VAMP1, VAMP8, VASH1, VCL, VDR, VKORC1L1, VMO1, VPREB1, VSIR, VSTM1, VWF, XBP1, XCL1, XCL2, XYLT1
Column: table_s5_outcome_eqtlgen_drug_ed_qfaf056.xlsx-heterogeneity-id_exposure

Genes (729): ABAT, ABCA2, ABCA7, ABCC1, ABCC3, ABCC4, ABCC5, ABCG1, ABCG2, ACACA, ACACB, ACP2, ACP3, ACP5, ACTN4, ADA, ADA2, ADAM12, ADAM28, ADAMTS1, ADAMTS17, ADAMTSL4, ADGRE2, ADGRE3, ADGRG1, ADHFE1, ADK, ADORA1, ADRB1, AGA, AKR1B1, AKR1C1, AKR1C2, AKT1, ALCAM, ALDH1A1, ALDH1B1, ALDH3B1, ALDH5A1, ALDH7A1, ALDH9A1, ALOX15B, ALOX5, ALOX5AP, ANG, ANGPT1, ANGPTL6, ANKK1, ANPEP, ANXA1, AOAH, APEX1, APH1B, APOBEC3G, ARSA, ARSG, ASGR1, ATP1A4, ATP1B1, ATP7B, ATRAID, ATRN, AXIN2, B4GALT1, BACE1, BCAT1, BLK, BLM, BMP1, BMP6, BMP8A, BPHL, BPI, BRPF3, BSG, BST1, BTN3A1, BTN3A3, C1QC, C1QTNF6, C4A, C4BPA, CA2, CACNA1E, CACNB3, CALM2, CAMK1, CAMK1D, CAMK2D, CAMKK2, CASP1, CASP2, CASP3, CASP7, CASP8, CAT, CBLN3, CBR1, CBR3, CCDC3, CCL23, CCND2, CCR1, CCR4, CCR8, CD151, CD164, CD177, CD209, CD226, CD300A, CD300C, CD300E, CD300LB, CD300LD, CD300LF, CD302, CD320, CD33, CD36, CD4, CD40, CD44, CD47, CD48, CD5, CD52, CD55, CD6, CD63, CD82, CD84, CD86, CD9, CD96, CDA, CDC25B, CDC7, CDH1, CDH13, CDH2, CDK10, CDK11B, CDK5R1, CDK9, CELA1, CES1, CETP, CFD, CHI3L1, CHI3L2, CHST11, CHST13, CHSY1, CILK1, CISD1, CLCN1, CLEC10A, CLK4, CLSTN1, CMKLR1, CNGA1, CNR1, COL18A1, COL23A1, COL4A1, COL6A1, COL6A2, COL9A3, COQ8A, CPA5, CPAMD8, CPQ, CPT1B, CPXM1, CR1, CREG1, CRIM1, CRISPLD2, CSF1R, CSF2RB, CSK, CSNK1D, CSNK1E, CST7, CTSB, CTSC, CTSD, CTSG, CTSH, CTSW, CX3CR1, CXCL1, CXCL16, CXCL5, CYP21A2, CYP24A1, CYP26B1, CYP27A1, CYP2E1, CYP2S1, CYP2U1, CYP4F12, CYP4F22, CYP4F3, CYP4V2, CYTL1, DAGLB, DAPK1, DAPK3, DBH, DCK, DCPS, DDR1, DEFA3, DHFR, DHRS1, DHRS12, DHRS3, DHRS4, DKK3, DPYD, DRAXIN, DSTYK, DUSP3, DYRK4, ECE1, ECRG4, EGLN2, EGLN3, EIF2AK2, ENC1, ENG, ENGASE, ENPP2, ENTPD1, ENTPD6, EPAS1, EPDR1, EPHA1, EPHA4, EPHB1, EPHB3, EPHX2, ERBIN, ERN1, ERO1A, EXTL2, F13A1, F2RL1, F5, FAAH, FAM20C, FAM3B, FARS2, FAS, FBLN5, FBLN7, FBN2, FBP1, FCAR, FCER1A, FCER2, FCGBP, FCGR2B, FCGR2C, FCGR3A, FCGR3B, FCN1, FCRL5, FDFT1, FER, FES, FGFR1, FGFR2, FKBP15, FKBP1A, FLT4, FMO4, FNTB, FOLR2, FOLR3, FPR1, FPR2, FPR3, FUCA1, FXYD2, GAA, GABBR1, GALC, GALNS, GANC, GAS6, GBA2, GCLC, GGH, GLB1, GNAS, GNLY, GPM6A, GPNMB, GPR162, GPR19, GPR35, GPR42, GPR55, GPX3, GPX4, GPX7, GRIK4, GRK3, GRK5, GRM2, GSTM1, GSTM2, GSTM3, GSTM5, GSTT1, GYPC, GZMA, GZMK, GZMM, H6PD, HAPLN3, HDAC4, HKDC1, HLA-DOB, HLCS, HNMT, HP, HPD, HPGD, HRAS, HS3ST1, HSD17B11, HSD17B14, HTRA1, IARS1, ICMT, ICOS, IDO1, IFITM1, IFNAR2, IFNGR2, IGFBP7, IGSF11, IL10RA, IL10RB, IL11RA, IL12RB2, IL15RA, IL16, IL17RA, IL17RB, IL18R1, IL18RAP, IL1R1, IL21R, IL40, IMPA1, IMPA2, INSL3, INSR, IRAK3, ITGA1, ITGA2, ITGA4, ITGAD, ITGAX, ITGB2, ITIH2, ITLN1, ITPR1, ITPR2, ITPR3, IVNS1ABP, JAML, KAT2B, KBTBD11, KCNB1, KCNH2, KCNJ15, KCNJ2, KCNK17, KCNMA1, KCNN4, KCNQ5, KDM1B, KDM4C, KIR2DL3, KIR2DS4, KISS1R, KL, KLHL29, KLHL30, KLHL5, KLHL6, KLHL8, KLKB1, KLRC2, KLRD1, KMO, KSR1, KYNU, LAIR1, LAMB3, LEPR, LGALS3BP, LGALS8, LGALS9, LGR6, LIG1, LILRA1, LILRA2, LILRA3, LILRA4, LILRA5, LILRA6, LILRB1, LILRB2, LILRB4, LILRB5, LIMK1, LINGO2, LIPA, LIPC, LIPN, LPAR1, LPAR2, LRRK1, LRRK2, LRRN1, LRRN3, LSS, LTA4H, LTBP2, LTBP3, LTBR, LY86, LYZ, MADCAM1, MAN2B1, MANF, MAP3K11, MAP3K2, MAP3K6, MAP3K8, MAPK14, MAPK9, MAPKAPK5, MARK2, MARK3, MATK, MBTPS1, MC1R, MCOLN2, MERTK, METAP2, MFNG, MGLL, MGMT, MGST2, MGST3, MINK1, MKNK2, MME, MPZL3, MR1, MSLN, MSR1, MTAP, MUC16, MUC4, MVD, MYLK4, MYO3B, NAAA, NBL1, NCAM1, NCEH1, NCOA3, NCOR2, NCR1, NCSTN, NECTIN2, NECTIN3, NEK6, NFKBIA, NKTR, NLGN2, NLRP3, NOTCH2, NPC1, NQO2, NR1H3, NR2C2, NR2F6, NRG1, NT5E, NTSR1, NUCB1, NUP62, OAS1, OLFM4, OLFML2B, OPN1SW, OPRL1, ORM1, ORM2, OVGP1, OXTR, P2RX1, P2RX4, P2RX7, P2RY12, P2RY13, PAM, PAOX, PASK, PCSK5, PCSK6, PCYOX1L, PDCD1, PDE2A, PDE4A, PDE9A, PDGFD, PDIA6, PF4V1, PGGT1B, PHOSPHO1, PI16, PIK3C2A, PIK3IP1, PIK3R1, PIM1, PIM3, PKD2, PKD2L1, PKN1, PLA2G7, PLBD1, PLCG2, PLD1, PLEK, PLIN2, PLTP, PLXNC1, PNP, PODN, POGLUT1, PON2, POR, PPARD, PPARG, PPIE, PPIF, PPIL3, PPOX, PPP3CA, PPT1, PRKAB1, PRKCA, PRKCB, PRKCE, PRKCQ, PRKD2, PRKD3, PRKG1, PRNP, PROK2, PRR4, PRRT3, PSEN1, PSMG3, PTGER4, PTGES, PTGFR, PTK2B, PTPN12, PTPN7, PXDN, QDPR, QSOX1, RAMP1, RASGRP3, RECQL, RETN, RGS12, RIPK1, RIPK4, RLN1, RNASE1, RNASE2, RNASE3, RNASE6, RNASET2, RNPEP, RORA, RPN1, RPS6KA2, RPS6KA4, RPS6KA5, RPS6KB2, RSPO4, RYK, RYR1, S100A12, S1PR4, S1PR5, SBK1, SCARB1, SCD5, SCGB3A1, SCGB3A2, SCP2, SELL, SELP, SLC18A1, SLC1A7, SLC22A1, SLC22A15, SLC22A16, SLC22A17, SLC22A4, SLC22A5, SLC24A1, SLC27A1, SLC29A3, SLC5A11, SLC6A12, SLC6A13, SLC9A3, SLCO3A1, SMAD3, SMPD2, SNAP29, SNCA, SOAT1, SOD2, SPHK1, SPINK2, SPINT2, SPP1, SRD5A3, SRPK1, SSR1, ST14, ST3GAL1, ST3GAL2, ST6GAL1, STAT6, STK10, STK11, STK17B, STK32C, STK33, STK39, SULT1A1, SUMF1, SYK, TAFA1, TAPBPL, TBXAS1, TCN1, TEK, TFF3, TFRC, TG, TGFB3, TGFBI, TGM3, THBS1, THBS2, THBS3, THNSL2, TIMP2, TKT, TLK1, TM2D1, TM4SF1, TMED9, TMEM123, TNFRSF10B, TNFRSF10D, TNFRSF13C, TNFRSF4, TNFRSF9, TNFSF13B, TNFSF4, TNFSF8, TNIK, TPCN2, TPMT, TPP1, TPSAB1, TRAP1, TREM1, TRIB3, TRPC3, TRPM2, TRPM4, TRPM6, TSPEAR, TUBA1C, TUBB, TUBB2A, TUBB6, TUFT1, TXNRD2, TYMP, UGGT1, ULK4, UTS2, VAMP1, VAMP8, VASH1, VCL, VDR, VKORC1L1, VMO1, VPREB1, VSIR, VSTM1, VWF, XBP1, XCL1, XCL2, XYLT1
Column: table_s5_outcome_eqtlgen_drug_ed_qfaf056.xlsx-heterogeneity-exposure

Genes (213): ABCC1, ABCC4, ABCC5, ACP3, ACP5, ADGRE2, ADGRE3, ADHFE1, AGA, AKR1C2, ALCAM, ALDH1A1, ALDH9A1, ANG, ANKK1, ANPEP, ANXA1, AOAH, ARSG, BCAT1, BLM, BPI, BST1, BTN3A1, BTN3A3, CA2, CAMK1D, CAMK2D, CAMKK2, CASP3, CAT, CD151, CD300C, CD300LB, CD320, CD36, CD6, CD9, CDA, CDC25B, CDC7, CDK5R1, CFD, CHI3L2, CHST11, CHST13, CHSY1, COL18A1, COL6A2, COL9A3, COQ8A, CPA5, CPQ, CPT1B, CRISPLD2, CSF1R, CTSB, CTSD, CTSW, CXCL16, CYP2S1, CYP4F22, CYP4V2, DAPK1, DDR1, DKK3, DPYD, ENTPD1, EPDR1, EPHB1, EPHX2, F13A1, F2RL1, FAM3B, FAS, FBN2, FCER2, FCGBP, FCGR2B, FCN1, FCRL5, FDFT1, FNTB, FOLR3, FPR1, FPR2, GALNS, GBA2, GPNMB, GPR35, GPX4, GPX7, GSTM1, GSTM3, GSTT1, H6PD, HLA-DOB, HLCS, HSD17B11, HTRA1, ICMT, IFITM1, IL10RB, IL15RA, IMPA1, IMPA2, INSL3, ITGA1, ITPR1, ITPR2, ITPR3, JAML, KAT2B, KBTBD11, KCNK17, KCNMA1, KCNN4, KDM1B, KLKB1, LEPR, LGALS8, LIG1, LILRA1, LILRA3, LINGO2, LIPA, LIPC, LPAR1, LRRK1, LTBR, LY86, MAP3K6, MBTPS1, MC1R, MERTK, MGST2, MSLN, NAAA, NBL1, NECTIN2, NQO2, NR1H3, NR2F6, NRG1, OAS1, P2RX1, P2RX4, P2RX7, PAM, PASK, PCSK5, PCYOX1L, PDE9A, PF4V1, PI16, PIM1, PKD2, PLA2G7, PLCG2, PLIN2, PON2, PPARG, PPIE, PPT1, PRKAB1, PRKCA, PRKCB, PRKD3, PROK2, PRR4, PSEN1, QDPR, RETN, RGS12, RNASE3, RNASE6, RNASET2, RNPEP, RPS6KA2, S100A12, SCD5, SCGB3A1, SCP2, SELL, SLC1A7, SLC22A4, SLC22A5, SLC9A3, SOD2, SRPK1, SSR1, STK32C, TAPBPL, TGFBI, THBS1, TIMP2, TNFRSF13C, TNFRSF4, TNFRSF9, TNIK, TPCN2, TPMT, TRIB3, TRPM4, TUBB, TUBB2A, TUBB6, TXNRD2, TYMP, UTS2, VASH1, VSTM1, XYLT1
Column: table_s5_outcome_eqtlgen_drug_ed_qfaf056.xlsx-leaveone-exposure

Genes (209): ABCC1, ABCC4, ABCC5, ACP3, ACP5, ADGRE2, ADGRE3, ADHFE1, AGA, AKR1C2, ALCAM, ALDH1A1, ALDH9A1, ANG, ANKK1, ANPEP, ANXA1, AOAH, ARSG, BCAT1, BLM, BPI, BST1, BTN3A1, BTN3A3, CA2, CAMK1D, CAMK2D, CAMKK2, CASP3, CAT, CD151, CD300C, CD300LB, CD320, CD36, CD6, CD9, CDA, CDC25B, CDC7, CDK5R1, CFD, CHI3L2, CHST11, CHST13, CHSY1, COL18A1, COL6A2, COL9A3, COQ8A, CPA5, CPQ, CPT1B, CRISPLD2, CSF1R, CTSB, CTSD, CTSW, CXCL16, CYP2S1, CYP4F22, CYP4V2, DAPK1, DDR1, DKK3, DPYD, ENTPD1, EPDR1, EPHB1, EPHX2, F13A1, F2RL1, FAM3B, FAS, FBN2, FCER2, FCGR2B, FCN1, FCRL5, FDFT1, FNTB, FOLR3, FPR1, FPR2, GALNS, GBA2, GPNMB, GPR35, GPX4, GPX7, GSTM1, GSTM3, H6PD, HLA-DOB, HLA-DQA2, HLCS, HSD17B11, HTRA1, ICMT, IFITM1, IL10RB, IL15RA, IMPA1, IMPA2, INSL3, ITGA1, ITPR1, ITPR2, ITPR3, JAML, KAT2B, KBTBD11, KCNK17, KCNMA1, KCNN4, KDM1B, KLKB1, LEPR, LGALS8, LIG1, LILRA1, LINGO2, LIPA, LIPC, LPAR1, LRRK1, LTBR, LY86, MAP3K6, MBTPS1, MC1R, MERTK, MGST2, MSLN, NAAA, NECTIN2, NQO2, NR1H3, NR2F6, NRG1, OAS1, P2RX1, P2RX4, P2RX7, PAM, PASK, PCSK5, PCYOX1L, PDE9A, PF4V1, PI16, PIM1, PKD2, PLA2G7, PLCG2, PLIN2, PON2, PPARG, PPIE, PPT1, PRKAB1, PRKCA, PRKCB, PRKD3, PROK2, PRR4, PSEN1, QDPR, RETN, RGS12, RNASE3, RNASE6, RNASET2, RNPEP, RPS6KA2, S100A12, SCD5, SCGB3A1, SCP2, SELL, SLC1A7, SLC22A4, SLC22A5, SLC9A3, SRPK1, SSR1, STK32C, TAPBPL, TGFBI, THBS1, TIMP2, TNFRSF13C, TNFRSF4, TNFRSF9, TNIK, TPCN2, TPMT, TRIB3, TRPM4, TUBB, TUBB2A, TUBB6, TXNRD2, TYMP, UTS2, VASH1, VSTM1, XYLT1
Column: table_s5_outcome_eqtlgen_drug_ed_qfaf056.xlsx-leaveone-id_exposure

Paper: PMC12358251 (part 3 of 3)
